Source: Rummagene, which extracts columns of genes from supplementary tables. Genes are given as human symbols even where the study used another organism, and not in the table's order.

Genes (30): IL7R, BRCA1, PML, NRAS, CSF3R, NOTCH1, CEBPA, FLT3, TET2, PHF6, BRAF, ANKRD26, KIT, BCOR, SETBP1, ATM, ASXL1, GATA2, U2AF1, JAK2, BCORL1, DNMT3A, TP53, SF3B1, RUNX1, PRPF8, KRAS, IDH2, SRSF2, NPM1
Column: jci-135-184021-s106.xlsx-Table_S2-Unnamed_9

Paper: PMC12077897
